Paper: PMC11049421
Gene lists read by software from the paper's tables and supplementary files (Rummagene). Names were converted to human gene symbols, whatever the organism studied; row order is not kept.

Column: foods-13-01216.nxml-Table_2-Conditions
Genes (10): C12orf57, C2, C3, C4A, C5, C6, C7, C9, PLAC8, SUPT20H
